Paper: PMC7205853
Gene lists read by software from the paper's tables and supplementary files (Rummagene). Names were converted to human gene symbols, whatever the organism studied; row order is not kept.

Column: 11357_2019_149_MOESM7_ESM.xlsx-AgeAccel-Overlapped_Gene
Caption: found significantly associated with AgeAccel Diff, IEAA Diff, and EEAA Diff, respectively (Supplemental Table **2**)  (XLSX 28 kb)
Genes (30): PCDH17 OR51I2 SLF1 KIF1B SPAG16 NEDD4L PDE10A EVA1A MCTP1 CSMD3 ZNF365 CTDP1 TTC28 HBG2 HBE1 CCDC38 NFIB AQP3 SNRPF TENM4 CLEC2B GRIP1 MYLK4 ENDOD1 RIMBP2 PAX3 ALOX15 MACROD2 MTAP PDE7B

Column: 11357_2019_149_MOESM7_ESM.xlsx-IEAA-Overlapped_Gene
Caption: found significantly associated with AgeAccel Diff, IEAA Diff, and EEAA Diff, respectively (Supplemental Table **2**)  (XLSX 28 kb)
Genes (19): XKR4 SMYD4 PCDH17 AQP3 TTC28 EVA1A PDE7B MYLK4 NRG1 CTDP1 ARHGEF26 NFIB SLF1 ALOX15 TENM4 TSPAN7 LANCL3 GRIP1 MCTP1

Column: 11357_2019_149_MOESM7_ESM.xlsx-EEAA-Overlapped_Gene
Caption: found significantly associated with AgeAccel Diff, IEAA Diff, and EEAA Diff, respectively (Supplemental Table **2**)  (XLSX 28 kb)
Genes (17): HGFAC GAS2 MEGF11 MCC CNBD1 SDK1 CFAP92 NR1H2 RRM2 TMPRSS15 FDX2 DIS3L2 EML6 GSTA3 NMRK2 LUZP2 SYNPO2
